Paper: PMC9886283 (part 223 of 238)
Gene lists read by software from the paper's tables and supplementary files (Rummagene). Names were converted to human gene symbols, whatever the organism studied; row order is not kept.

Column: Table1.XLSX-target_module_dn_symbol-Unnamed_195
Caption: Click here for additional data file
Genes (2496): AAR2 AARS1 ABCA7 ABCB6 ABCB9 ABCC6 ABCD2 ABCF1 ABCF3 ABHD5 ABL1 ABR ACAD10 ACAT2 ACBD3 ACE ACHE ACKR3 ACLY ACP3 ACSF2 ACTL6B ACTMAP ACTR1A ACTR3B ACTR5 ACVR1B ADAM19 ADAM22 ADAMTS2 ADD1 ADGRA2 ADGRB2 ADGRE5 ADGRG2 ADGRL2 ADGRL4 ADH5 ADI1 ADISSP ADM ADM2 ADO ADORA1 ADORA3 ADRB1 ADTRP AFG2B AFG3L2 AGGF1 AGO1 AGO2 AGPAT1 AGPAT4 AHCTF1 AIF1 AIFM1 AIMP2 AK1 AKAP10 AKAP3 AKAP5 AKR1A1 AKT1 ALCAM ALDH1B1 ALDH1L1 ALDH5A1 ALDH9A1 ALG13 ALG3 ALOXE3 AMBRA1 AMD1 AMPD1 AMT ANAPC5 ANGEL1 ANGPTL2 ANKEF1 ANKFY1 ANKH ANKHD1 ANKRA2 ANKRD12 ANKRD27 ANKRD6 ANP32A ANP32B ANTKMT ANTXR1 ANXA1 ANXA4 ANXA7 AOC2 AP1G2 AP1S2 AP4S1 AP5Z1 APBB1 APEX1 API5 APLP1 APLP2 APOBEC3G APOC1 APOD APOO APP APPL2 APTX AQP7 ARF1 ARF3 ARF5 ARG2 ARHGAP1 ARHGAP10 ARHGAP33 ARHGAP35 ARHGEF15 ARHGEF16 ARHGEF4 ARID3A ARL1 ARL2 ARL6IP1 ARL6IP4 ARL6IP5 ARMC1 ARMC6 ARMCX1 ARMCX2 ARMCX6 ARNT2 ARPC1A ARPC1B ARPC5 ARPC5L ARPP19 ARSA ARSB ARSD ART3 ARVCF ASB6 ASCC3 ASF1A ASF1B ASIC2 ASIC3 ASNS ASNSD1 ASPM ASPN ASRGL1 ASS1 ASXL2 ATAD2 ATAT1 ATF4 ATF5 ATF6B ATG2B ATP13A2 ATP1A1 ATP1B3 ATP2A2 ATP2B3 ATP5F1A ATP5F1E ATP5MC1 ATP5MC2 ATP5MC3 ATP5MF ATP5MJ ATP5PB ATP5PF ATP6AP1 ATP6V0B ATP6V0D1 ATP6V0E1 ATP8A1 ATR ATXN1 ATXN10 ATXN2L AURKAIP1 AVEN AVPI1 AVPR1A AXL AZGP1 B3GALT4 B3GAT1 B4GALT6 B9D1 BACE2 BAD BAG2 BAG3 BANF1 BARD1 BBIP1 BBLN BBOF1 BBOX1 BBS7 BCAP31 BCL11A BCL2L11 BCL7A BDH2 BECN1 BEND5 BET1L BEX3 BFAR BICDL1 BICRAL BIN2 BIN3 BIRC5 BLK BLM BLMH BLNK BLTP2 BLVRA BLZF1 BMP5 BMS1 BNIP3L BOP1 BORCS6 BRCA2 BRD3 BRD4 BRD8 BRD9 BRINP1 BRSK2 BRWD1 BTAF1 BTF3 BUB1 BUB1B BUB3 BUD23 BYSL C14orf93 C1GALT1 C1QA C1QBP C1orf116 C1orf21 C2CD5 C5orf15 C6orf62 C7 C8orf33 C9orf78 CA2 CA4 CA9 CABIN1 CABP1 CACNA1A CACNA1C CACNA1D CACNA2D1 CACNA2D2 CACNB1 CACNG2 CAD CADM3 CADM4 CADPS2 CALB1 CALCRL CALU CAMK2A CAMK2B CAMP CANX CAP1 CAPG CAPN11 CAPN3 CAPZB CARD9 CARF CARHSP1 CARTPT CASC3 CASK CASP10 CASP4 CASQ1 CAST CAV1 CAVIN2 CAVIN3 CBFB CBLC CBLN1 CBR1 CBR4 CBX1 CBX4 CBX6 CC2D1A CCDC186 CCDC22 CCDC51 CCDC6 CCDC92 CCHCR1 CCL13 CCL19 CCL22 CCN1 CCNA2 CCNB1 CCNB2 CCND3 CCNF CCNG1 CCSER2 CCT4 CCT5 CCT7 CD151 CD163 CD28 CD300A CD320 CD3D CD3E CD40 CD44 CD48 CD59 CD68 CD81 CD82 CD84 CD9 CDC123 CDC25A CDC25B CDC34 CDC42BPA CDC42EP1 CDC42SE1 CDC6 CDC7 CDCA3 CDCA4 CDCA8 CDH13 CDH2 CDH9 CDIP1 CDIPT CDK14 CDK18 CDK20 CDK2AP2 CDK5R1 CDK7 CDK9 CDKL1 CDKL2 CDKL3 CDKN1A CDKN1B CDKN2AIP CDKN3 CDO1 CDON CDR2 CDR2L CEBPB CEBPD CELF3 CEND1 CENPF CENPM CENPO CENPQ CENPU CEP162 CEP295 CEP350 CEP68 CEP85 CERS4 CFAP46 CFB CFP CHAC1 CHCHD3 CHD1 CHERP CHFR CHIC2 CHM CHML CHMP2A CHMP3 CHORDC1 CHPT1 CHST11 CHST8 CHSY1 CHTOP CIB2 CKAP2 CKAP5 CKS1B CKS2 CLCN6 CLDN3 CLEC4A CLEC5A CLIC4 CLIC5 CLIP3 CLK2 CLMN CLOCK CLPP CLSTN1 CLTB CLTC CLUL1 CMC2 CMPK1 CMTM6 CNKSR1 CNN1 CNN3 CNOT1 CNOT7 CNP CNPY2 CNR2 CNTNAP1 COA3 COA4 COASY COBL COG2 COG5 COIL COL1A1 COL4A1 COL4A2 COL5A3 COL6A2 COL8A2 COL9A1 COL9A3 COLEC12 COLGALT1 COLQ COMMD10 COMMD4 COMMD9 COPB1 COPG1 COPS7A COPS7B COPZ2 CORO1B CORO1C COTL1 COX11 COX15 COX5A COX6A1 COX6B1 COX7A2 COX8A COXFA4L2 CPA3 CPE CPLANE1 CPSF6 CRB1 CREB3L2 CRELD1 CREM CRHR1 CRK CROT CRYBG2 CRYZ CSE1L CSF1 CSF2 CSK CSNK1G1 CSNK2A1 CSRNP2 CSRNP3 CSRP1 CSTF2 CTNNBIP1 CTPS1 CTSB CTSD CTSO CUEDC2 CUL2 CUTA CXCL1 CXCL10 CXCL3 CXXC1 CYBB CYC1 CYFIP2 CYP19A1 CYP2D6 CYP2J2 CYP4B1 CYP51A1 CYP7A1 DAAM1 DAGLA DBF4B DBI DBR1 DCAF6 DCBLD2 DCK DCLK1 DCLRE1C DCPS DCTD DCTN1 DCTN3 DCTN5 DCUN1D1 DDAH1 DDHD2 DDX18 DDX23 DDX24 DDX39A DDX46 DDX49 DDX50 DDX52 DEFB1 DELE1 DEPDC5 DERA DET1 DFFA DGAT1 DGCR2 DGCR8 DGKI DGUOK DHCR7 DHPS DHRS1 DHRS7B DHTKD1 DHX15 DHX35 DHX9 DICER1 DIO2 DIP2A DIPK1A DIPK2B DKK1 DLD DLEC1 DLG3 DLG5 DLST DMAC2L DNAAF1 DNAH17 DNAI4 DNAJA3 DNAJB1 DNAJB12 DNAJB6 DNAJC17 DNAJC28 DNAJC7 DNAJC9 DNASE2 DNM1L DOCK2 DOCK3 DOCK6 DOLK DPF2 DPH2 DPH5 DPM2 DPY19L4 DPYSL2 DRC11 DRC3 DRC9 DRG1 DROSHA DSP DSTYK DTX3 DTYMK DUS2 DUSP1 DUSP7 DUT DYNLL1 DYNLRB1 DYNLT1 DYRK1B DYRK4 E2F4 EBP ECHDC3 ECHS1 EDN1 EED EEF1D EFHD2 EFNA1 EFNA3 EFR3B EGFR EHD3 EIF2B1 EIF2B2 EIF2S1 EIF2S2 EIF3B EIF3E EIF3F EIF3K EIF4A1 EIF4A3 EIF4EBP1 EIF4G2 EIF5 EIF5B ELF1 ELK3 ELK4 ELMO1 ELOVL5 EMC1 EMC6 EMID1 EML1 ENAH ENDOG ENOPH1 ENOSF1 ENOX1 ENPEP ENSA ENTPD1 ENTPD6 ENTREP1 ENTREP2 ENTREP3 ENY2 EPAS1 EPHB6 EPN3 EPRS1 EPS15 EPS8 ERBB2 ERBB4 ERC2 ERCC6L ERG28 ERH ERICH1 ERLIN1 ERMP1 ERN1 ERO1A ERP29 ESD ETNK1 ETV3 EVL EVPL EWSR1 EXO1 EXOSC7 EXOSC9 EXT1 EZH1 EZH2 FABP5 FADD FAF2 FAM111A FAM114A2 FAM124B FAM149A FAM162A FAM174C FAM20B FAM216A FAM222B FAM50A FANCE FANCG FANCI FAT1 FBL FBXL14 FBXL2 FBXL6 FBXL7 FBXO28 FBXO34 FBXO5 FBXO7 FCER1G FCHO1 FCN3 FCRL2 FDFT1 FEM1B FERMT1 FEZ1 FEZF2 FFAR3 FGF5 FH FHIT FHL2 FIBP FICD FIRRM FJX1 FKBP11 FKBP1A FKBP8 FKBP9 FLNB FLVCR2 FMO2 FMO4 FMR1 FN1 FNDC3B FOCAD FOLR1 FOLR2 FOXD2 FOXF2 FOXI1 FOXJ1 FOXJ3 FOXN1 FPGT FRMPD1 FRZB FSCN1 FSTL1 FSTL3 FTSJ3 FUBP1 FXN FXYD6 FZD6 FZD9 G3BP1 G3BP2 G6PC3 GAB1 GABARAPL2 GABPB1 GABRA4 GABRB3 GABRD GABRG3 GAD2 GADD45GIP1 GAK GAL3ST4 GALE GALNS GALNT7 GAMT GAN GANAB GART GAS1 GATD3 GBE1 GBF1 GCC1 GCH1 GCK GCKR GCNT1 GDF15 GEMIN4 GEMIN6 GET3 GFAP GFUS GGA3 GGNBP2 GID4 GINS1 GINS3 GJA1 GJC1 GJC2 GLB1 GLG1 GLIPR1 GLMN GLO1 GLOD4 GLRX3 GLT8D2 GLTP GMFB GMIP GMNN GMPPA GMPS GNA14 GNAI2 GNB1 GNB2 GNG10 GNG13 GNG3 GNG5 GNPDA1 GNRH1 GOLGA7 GOLPH3L GOLT1B GON4L GPATCH2L GPATCH8 GPC3 GPD1 GPLD1 GPN2 GPR132 GPR161 GPR162 GPR85 GPRIN2 GPX4 GRAP GRB2 GRB7 GRK3 GRM3 GRN GRSF1 GRTP1 GSDMB GSK3B GSPT1 GSS GSTA3 GSTO1 GSTP1 GTF2A2 GTF2H5 GTF3C3 GTF3C5 GTPBP2 GTPBP3 GTPBP8 GTSE1 GYPC GZMM H1-0 H2AZ1 H2BC11 H2BC9 HACD2 HADH HADHA HAUS4 HAX1 HBS1L HDAC1 HDAC2 HDAC5 HDDC2 HDHD3 HELZ HEPH HERC2 HERC4 HERC5 HEXB HGF HGSNAT HIBCH HIC1 HIF1A HIGD1A HINFP HINT1 HIP1R HIVEP1 HJURP HK3 HLA-B HLA-DQA1 HLA-DQB1 HLA-DQB2 HLTF HLX HMGCL HMGN1 HMGN2 HMGN3 HMGXB4 HMOX2 HNRNPA1 HNRNPA2B1 HNRNPAB HNRNPD HNRNPDL HNRNPF HNRNPK HNRNPM HNRNPR HOXB7 HOXB9 HOXC4 HPCAL1 HPF1 HPGD HPRT1 HPS6 HPSE2 HRC HRH1 HSD17B10 HSD17B12 HSD17B4 HSD17B8 HSDL2 HSF2 HSP90AA1 HSP90B1 HSPA14 HSPA5 HSPA6 HSPA8 HSPB1 HSPB8 HSPBAP1 HSPD1 HSPE1 HTATIP2 HTR2A HTT HYAL1 HYAL4 IARS2 IBTK ICAM5 ICMT ID1 ID3 IDH3A IDH3B IDI1 IDO1 IER3 IFFO1 IFIT5 IFNAR1 IFNGR1 IFRD2 IFT20 IFT52 IFT70A IFT74 IGF1R IL10 IL10RA IL1B IL1R1 IL20RA IL23A IL2RA IL32 IL4R IL6R IL6ST IL7 ILF3 ILK ILKAP IMP3 IMP4 IMPDH1 INF2 INPP1 INTS12 INTS15 INTS5 IQCB1 IQGAP1 IRF6 IST1 ITFG1 ITGA1 ITGAE ITGB1 ITGB1BP1 ITGB3BP ITGB7 ITIH3 ITK ITPK1 ITPKB ITPKC ITPR2 ITPRID2 IZUMO4 JAG1 JAK3 JCHAIN JHY JMJD1C JMJD6 JPT1 KALRN KANK2 KANSL2 KARS1 KAT5 KATNA1 KCNA1 KCNB1 KCND1 KCNH2 KCNH6 KCNJ3 KCNJ9 KCNMA1 KCNMB2 KCNN2 KCNN3 KCNV1 KCTD15 KCTD17 KCTD2 KDELR2 KDELR3 KDM3A KDM4B KDR KEAP1 KERA KHDRBS1 KIAA0040 KIAA1549L KIDINS220 KIF15 KIF18B KIF20A KIF20B KIF2C KIF5A KIFC3 KIN KLF13 KLF7 KLHDC3 KLHL2 KLHL24 KLHL25 KLHL4 KLRC3 KMT5B KNTC1 KPNA2 KPNB1 KRI1 KRR1 KRT10 KRT17 KRT23 KRT31 KRT7 KRT9 LAMA2 LAMC2 LAMP3 LAMTOR3 LAMTOR5 LARP1 LARP4 LASP1 LATS1 LDAF1 LDB1 LDB3 LEP LEPROT LFNG LGALS4 LIF LILRB1 LILRB3 LILRB4 LIN37 LINS1 LIPE LMAN1 LMO4 LMOD1 LNPEP LOXL2 LPAR3 LPXN LRBA LRCH4 LRIG2 LRP1 LRP12 LRPAP1 LRRC1 LRRC41 LRRC42 LRRC49 LRRC59 LRRN3 LSG1 LSM1 LSM2 LSM3 LSM4 LSM5 LSM6 LSM7 LSM8 LTB LTB4R LYPLA1 M6PR MAD2L1 MADD MAEA MAG MAGED1 MAGI2 MAK16 MALT1 MAN2B1 MAP2K2 MAP2K3 MAP3K4 MAP4K2 MAP4K4 MAPK1 MAPK11 MAPK13 MAPK1IP1L MAPK8IP2 MAPKAPK2 MAPRE1 MAPRE3 MARCKSL1 MAST2 MAST3 MBD4 MBNL1 MBNL2 MBNL3 MBTD1 MCF2 MCM10 MCM3 MCM5 MCM6 MCM7 MCPH1 MCRS1 MCUR1 MDH2 MDM2 MDN1 ME1 ME2 ME3 MECR MED1 MED12 MED13 MED14 MED20 MED24 MED25 MED28 MED6 MED8 MEF2D MEGF6 MEGF8 MEIS2 MELK MEOX2 MEST METAP1 METTL18 METTL5 METTL9 MEX3D MFAP1 MFAP5 MFGE8 MFSD6 MGA MGAT4B MGRN1 MGST2 MICAL2 MICALL1 MIER2 MIF MILR1 MINDY1 MINK1 MINPP1 MKNK2 MKRN2 MLEC MLH3 MLLT3 MLX MLXIP MLXIPL MMD MMP15 MMP2 MMP24 MMP27 MOBP MOCS1 MOCS3 MORC4 MOSPD1 MPC2 MPHOSPH9 MPPED1 MPRIP MPZ MPZL1 MPZL2 MRFAP1L1 MROH7 MRPL12 MRPL13 MRPL15 MRPL18 MRPL19 MRPL20 MRPL23 MRPL24 MRPL28 MRPL34 MRPL35 MRPL42 MRPL58 MRPS10 MRPS11 MRPS16 MRPS33 MRPS34 MRPS35 MRPS7 MRTO4 MSH6 MSN MSRB1 MSX1 MT2A MTCL1 MTERF4 MTG1 MTHFD1 MTHFD2 MTIF2 MTMR2 MTMR4 MTO1 MUC5B MUL1 MVD MVK MVP MXI1 MYBBP1A MYBL2 MYCBP MYCT1 MYH10 MYH14 MYL9 MYLK3 MYO10 MYO1B MYO6 MYO9B MYRIP N4BP2L2 N4BP3 NAA10 NAA50 NACC2 NADSYN1 NAMPT NAP1L2 NAPG NAT10 NAV3 NBAS NBEA NBN NCAM2 NCAPD2 NCAPG NCAPH NCOA3 NDC1 NDC80 NDN NDRG1 NDRG4 NDUFA1 NDUFA3 NDUFA5 NDUFA8 NDUFAB1 NDUFAF3 NDUFB2 NDUFC1 NDUFS3 NDUFS8 NEB NECAP1 NEK11 NEK2 NEK4 NEK9 NELFB NENF NEU3 NEUROD6 NFATC4 NFIB NFIC NFKBIL1 NGFR NHERF2 NHLH2 NIBAN1 NIF3L1 NINJ1 NINJ2 NINL NIPA2 NIPSNAP1 NIPSNAP3B NIT1 NKG7 NLE1 NLK NLRP2 NME4 NME6 NME7 NMNAT2 NMT1 NOAZFP NOC3L NOC4L NOCT NOD1 NOL11 NOP56 NOTCH1 NPAS2 NPAS3 NPAT NPC2 NPDC1 NPHP4 NPLOC4 NPM1 NPM3 NPTN NPTX2 NPY1R NR0B2 NR2F6 NR3C1 NR4A2 NR6A1 NRDE2 NREP NRF1 NRGN NSA2 NSDHL NSL1 NT5M NTAQ1 NTM NUBP1 NUDC NUDCD3 NUP107 NUP205 NUP37 NUP50 NUP58 NUP62 NUP85 NUP88 NUP98 NUSAP1 NVL NXF1 NXN OARD1 OCRL OGDHL OGFOD2 OIP5 OLFML2A OLR1 OMD OPLAH ORC3 ORC6 ORMDL2 OS9 OSBPL10 OSBPL11 OSBPL3 OSBPL9 OTUD3 OTUD4 OVOL1 OVOL2 OXA1L OXTR P2RX1 P2RX7 P2RY2 P3H2 P3H3 P3H4 PA2G4 PAAF1 PAFAH1B1 PAFAH1B3 PAICS PAK3 PAK4 PALLD PALM PANK3 PAPSS1 PARG PARP11 PARP2 PARP4 PATJ PAWR PAX3 PAXBP1 PBK PBX1 PBXIP1 PCBD1 PCBP3 PCCA PCCB PCDHB11 PCGF3 PCLAF PCLO PCM1 PCNA PCNT PCSK2 PCYOX1L PDCD11 PDCD6IP PDE1C PDE3A PDE3B PDE4A PDE6B PDE6D PDE7B PDE8A PDE8B PDGFRB PDHB PDIA4 PDIA6 PDK3 PDLIM2 PDLIM4 PDPN PDS5A PDSS2 PDYN PEBP1 PEF1 PEMT PEPD PEX1 PEX11B PEX16 PEX2 PEX5L PFAS PFN1 PGAM1 PGBD5 PGLS PGLYRP4 PGM1 PGRMC1 PHB2 PHC2 PHF24 PHF8 PHGDH PHKB PHKG1 PHLDA1 PHYHIP PI4K2A PIAS2 PID1 PIEZO1 PIGG PIGP PIGQ PIK3C2B PILRA PIN1 PIN4 PIP4K2B PIR PITPNA PITPNB PJA1 PKNOX2 PLAAT3 PLAGL1 PLCH1 PLCH2 PLCL1 PLEC PLEK PLEKHM1 PLEKHO2 PLIN1 PLK1 PLOD2 PLP2 PLPBP PLPP1 PLVAP PLXNB1 PLXNB3 PLXNC1 PLXND1 PMPCA PNMA1 POGZ POLA1 POLD2 POLDIP2 POLDIP3 POLE POLE3 POLI POLR2B POLR2D POLR2F POLR2H POLR2I POLR2J POLR3D POLR3F POLR3K POLRMT POMGNT1 POMP PON3 POP1 POP4 POP5 POT1 POU3F1 POU6F1 PPARG PPCDC PPDPF PPIA PPIE PPIF PPM1E PPP1CA PPP1R8 PPP2CB PPP2R2A PPP2R2B PPP2R3A PPP2R3C PPP2R5A PPP4R2 PPP6R3 PQBP1 PRAMEF10 PRC1 PRDM1 PRDX1 PRDX3 PRICKLE3 PRKAB2 PRKAR2A PRKCA PRKCI PRKCZ PRKDC PRKN PRMT1 PRMT5 PROM1 PRORP PRPF18 PRPF19 PRPF39 PRPF8 PRPS1 PRPS2 PRR3 PRR7 PRRC2B PRSS53 PRX PSIP1 PSMA1 PSMA3 PSMA6 PSMB1 PSMB10 PSMB3 PSMB4 PSMB5 PSMD3 PSMD4 PSMD6 PSME1 PSMG1 PTCD2 PTCD3 PTCH1 PTER PTK2 PTK2B PTOV1 PTP4A2 PTPA PTPN12 PTPN18 PTPN2 PTPRB PTPRD PTPRF PTPRK PTPRM PTPRN PTPRN2 PTTG1 PTTG1IP PTX3 PUM1 PUS1 PUS7 PWP1 PXMP2 PYCARD PYCR3 QDPR QRICH1 R3HCC1 RAB11B RAB11FIP3 RAB14 RAB22A RAB27A RAB38 RAB5A RAB8A RABAC1 RABIF RAD51 RAD51AP1 RAD51B RAD54B RAE1 RALGPS1 RALGPS2 RAN RANBP1 RANBP3 RAP1GAP2 RAP1GDS1 RAPGEF4 RAPGEF5 RARG RARRES1 RASA2 RASA3 RASA4 RASAL2 RASSF7 RBBP4 RBM14 RBM22 RBM25 RBM28 RBM5 RBM6 RBMS1 RBPJ RBPMS RCC1L RCHY1 RCN2 RCOR1 RDH11 RECQL5 REEP2 REEP4 REL REPIN1 RER1 RERE REST RETREG2 RETREG3 RETSAT RFC3 RFTN1 RFX2 RFX3 RGCC RGN RGS19 RGS4 RGS6 RGS7 RHBDD3 RHBDF1 RHEB RHOA RHOB RHOC RIBC2 RIC3 RIF1 RIMS1 RIMS3 RIN3 RIOK2 RIT1 RLN2 RMND1 RNASE1 RNASEH1 RND1 RND2 RNF111 RNF13 RNF141 RNF144A RNF170 RNF208 RNGTT RNH1 ROBO1 ROCK2 ROR2 RORC RPA2 RPAP2 RPGR RPGRIP1L RPIA RPL10 RPL12 RPL17 RPL18 RPL24 RPL26L1 RPL27 RPL27A RPL28 RPL29 RPL30 RPL31 RPL32 RPL35A RPL36 RPL36AL RPL37 RPL37A RPL4 RPL6 RPL7A RPLP0 RPLP1 RPLP2 RPN1 RPN2 RPP38 RPP40 RPS14 RPS15A RPS16 RPS19 RPS2 RPS23 RPS24 RPS27 RPS27A RPS3 RPS4X RPS4Y1 RPS6KA2 RPS6KA5 RPS6KA6 RPS8 RPSA RRAGA RRAGC RRM2 RRP1B RSAD1 RSL24D1 RTCA RTCB RTL8C RTP4 RTRAF RUVBL1 RUVBL2 RWDD1 RWDD2B RXRA RXYLT1 S100A11 S100A13 S100A6 S100A8 S1PR1 S1PR5 SAC3D1 SACM1L SAP18 SAP30BP SAR1A SARAF SAYSD1 SBNO2 SBSPON SCAF11 SCAF8 SCAMP5 SCAND1 SCG5 SCGB1D2 SCLY SCN3B SCN8A SCRIB SCYL2 SDC1 SDC2 SDC4 SDF2L1 SDHB SEC13 SEC14L5 SEC16A SEC24B SEC61B SEC61G SECISBP2L SEH1L SELE SEMA3A SEMA3B SEMA3F SEMA4D SEMA6A SENP6 SENP7 SERBP1 SERGEF SERINC3 SERINC5 SERPINB1 SERPINB13 SERPINB3 SERPINE2 SERPINF1 SERPINH1 SERTAD3 SETD1A SETD5 SETD6 SETMAR SEZ6L2 SF3A1 SF3A3 SF3B3 SFPQ SFRP1 SFXN1 SGCG SGK1 SGK2 SGPL1 SGSM3 SH2D2A SH2D3A SH3BGRL SH3BGRL3 SH3GLB1 SH3PXD2A SHC1 SHCBP1 SHLD2 SHMT1 SIAH2 SIDT1 SIDT2 SIGLEC7 SIGLEC9 SIRT4 SIT1 SIVA1 SKIC2 SKIC8 SLAMF7 SLAMF8 SLC12A6 SLC14A2 SLC16A3 SLC16A4 SLC17A5 SLC19A1 SLC19A2 SLC22A17 SLC22A5 SLC24A3 SLC25A10 SLC25A12 SLC25A13 SLC25A36 SLC25A37 SLC25A44 SLC25A5 SLC25A6 SLC27A5 SLC27A6 SLC2A1 SLC2A4RG SLC2A6 SLC33A1 SLC35A5 SLC35F2 SLC35G2 SLC35H1 SLC37A4 SLC38A6 SLC44A4 SLC49A3 SLC4A3 SLC4A4 SLC4A7 SLC50A1 SLC52A1 SLC5A1 SLC61A1 SLC67A1 SLC6A8 SLC7A1 SLC7A10 SLC7A5 SLC7A8 SLC8A1 SLC9A2 SLC9A7 SLCO2B1 SLIT3 SLITRK5 SMAD1 SMAD2 SMAD6 SMARCC1 SMARCD1 SMARCD2 SMARCD3 SMC2 SMC4 SMCHD1 SMG1 SMO SMPD3 SMPDL3B SMTN SMU1 SNAPC1 SNAPC5 SNF8 SNPH SNRK SNRNP200 SNRNP25 SNRPB SNRPC SNRPD3 SNRPF SNRPN SNW1 SNX10 SNX16 SNX17 SNX24 SNX6 SOCS5 SOCS7 SORBS2 SORT1 SOS1 SOX17 SOX5 SPARC SPATA6 SPCS1 SPDL1 SPIDR SPINT1 SPINT2 SPOCK3 SPON2 SPOP SPOUT1 SPR SPRED2 SPRYD7 SPSB1 SPSB3 SPTBN5 SQSTM1 SREBF2 SRF SRM SRP54 SRP72 SRPRB SRPX SRRM2 SRSF10 SRSF6 SS18L2 SSBP1 SSX2IP SSX7 ST18 ST3GAL2 ST7 ST8SIA5 STAP2 STARD5 STAT5A STAT6 STIL STK4 STMN1 STMN3 STMN4 STON1 STRN3 STUB1 STX2 STX4 STXBP1 STXBP3 SUCLA2 SUCLG1 SUCLG2 SUCO SUGP2 SULF1 SUMO1 SUMO3 SUPT5H SUPV3L1 SUV39H1 SYF2 SYNE1 SYNGR2 SYNJ1 SYNRG SYPL1 SYT13 TAB2 TAC3 TACC3 TACO1 TAF1 TAF10 TAF13 TAF9 TALDO1 TARS1 TBC1D4 TBC1D8B TBCA TBCB TBKBP1 TBL1X TBL2 TBP TBPL1 TBX1 TBX19 TBX5 TCAF1 TCEA2 TCERG1 TCF7L2 TCIRG1 TCN1 TCN2 TCTN3 TDP1 TDRKH TEAD4 TECPR2 TEFM TEK TENM3 TENT4A TERF2 TESC TESK1 TESK2 TEX10 TEX30 TFEB TFIP11 TFPI TFPI2 TGFBRAP1 TGM2 THAP3 THBS1 THBS2 THBS3 THOC5 THTPA TIMELESS TIMM10 TIMM13 TIMM9 TIMP4 TIPIN TK2 TLE5 TLK1 TLK2 TLN1 TLR1 TLR2 TM6SF1 TM9SF2 TM9SF3 TMBIM1 TMBIM6 TMC6 TMCC2 TMCO1 TMED10 TMED2 TMED9 TMEM109 TMEM11 TMEM115 TMEM134 TMEM140 TMEM14A TMEM177 TMEM208 TMEM214 TMEM222 TMEM248 TMEM259 TMEM38B TMEM41B TMEM43 TMEM50A TMEM87A TMEM97 TMPRSS4 TMSB10 TMX1 TNF TNFAIP2 TNFRSF10B TNFRSF11A TNFRSF12A TNFRSF1B TNFRSF25 TNFSF14 TNIP1 TNIP2 TNS1 TOB2 TOMM34 TOMM70 TOP1 TOP2A TOP2B TOR1A TOR1AIP1 TP53 TP53BP2 TPD52 TPI1 TPM1 TPO TPRA1 TPRKB TPSB2 TPX2 TRA2B TRAF3 TRAF3IP3 TRAIP TRAK2 TRAP1 TRAPPC10 TRAPPC14 TRAPPC3 TRAPPC9 TRHDE TRIAP1 TRIB1 TRIM2 TRIM21 TRIM29 TRIM32 TRIM33 TRIP11 TRIP12 TRIP13 TRIP6 TRMT13 TRMT1L TRMU TROAP TRPC4 TRPM4 TSGA10 TSKU TSPAN15 TSPAN3 TSPAN4 TSPO TSPOAP1 TSPYL1 TSPYL4 TSR1 TST TTC1 TTC12 TTC13 TTC22 TTC23 TTC31 TTC4 TTF2 TTK TTPAL TUBB TUBB2A TUBB6 TUBG1 TUFT1 TULP4 TXN TXNDC9 TXNL4A TXNRD1 TYMS TYR TYW1 U2AF1 U2AF2 UAP1L1 UBE2B UBE2C UBE2D3 UBE2L3 UBE2L6 UBE2S UBE2Z UBE3C UBN1 UBP1 UBXN2B UBXN6 UCHL1 UCHL5 UCK2 UCP3 UGCG UGGT2 UNC45A UPF3A URB2 URGCP URI1 USP1 USP22 USP47 USP48 UTP14A UTP3 UTRN UVRAG VAC14 VAPB VAT1 VAV1 VAV2 VBP1 VCAN VCP VDAC1 VEZF1 VGLL3 VGLL4 VHL VIPR1 VKORC1 VOPP1 VPS11 VPS33A VPS35 VPS39 VPS4A VPS52 VPS53 VPS54 VRK1 VTI1B VTN VWA1 VWF WASF2 WASHC3 WASHC5 WDFY3 WDHD1 WDR18 WDR41 WDR43 WDR46 WDR6 WDR70 WDR82 WNT11 WRAP53 WRAP73 WSB2 WTAP WWC3 XPO1 XPOT XRCC4 XRCC5 XRCC6 YBX1 YBX3 YIF1A YJU2 YLPM1 YME1L1 YPEL1 YTHDF2 YWHAB ZBBX ZBED8 ZBTB16 ZBTB3 ZBTB32 ZBTB33 ZBTB38 ZC3H13 ZC3H4 ZC3H7A ZCCHC10 ZDHHC7 ZFHX2 ZFHX3 ZFP2 ZFP64 ZFR ZFR2 ZFYVE9 ZKSCAN4 ZMYM1 ZMYM5 ZNF112 ZNF117 ZNF12 ZNF135 ZNF140 ZNF142 ZNF143 ZNF148 ZNF154 ZNF180 ZNF207 ZNF215 ZNF224 ZNF235 ZNF254 ZNF267 ZNF277 ZNF329 ZNF334 ZNF34 ZNF391 ZNF395 ZNF415 ZNF428 ZNF432 ZNF440 ZNF442 ZNF467 ZNF506 ZNF536 ZNF550 ZNF552 ZNF557 ZNF589 ZNF654 ZNF692 ZNF750 ZNF770 ZNF93 ZNRD2 ZSCAN32 ZSCAN9 ZWILCH ZWINT
